Gene lists read by software from the paper's tables and supplementary files (Rummagene). Names were converted to human gene symbols, whatever the organism studied; row order is not kept.

Genes (151): A2ML1, AADACL2, ADAMTS4, AHNAK, ALDH3A1, AREG, BICDL2, BMP7, C16orf54, CALML5, CCER2, CCL18, CD19, CD38, CDHR1, CHP2, CHST2, CKB, COMP, CPNE5, CPNE7, CRLF1, CRYAB, CSF3, CSF3R, CTNNBIP1, CWH43, CXCL1, CXCL13, CXCL2, CYP2C18, CYTIP, DLK2, DLX3, DMKN, DSC2, DSG1, DSP, DST, DUOX1, DUSP5, EAF2, EPB41L4B, EPHB6, EPHX3, EXPH5, FCGR3A, FCN1, FCRL5, FCRLA, FKBP11, G0S2, GNG7, GP1BB, GPR15LG, GPSM2, GSTA4, GSTM3, HBD, HLF, HSD11B1, HSD11B2, HSH2D, ICAM4, IFNAR2, IL1B, IL4I1, IL6, IMPA2, IRX4, ISG20, ITM2C, JUP, KANK3, KCNK7, KLF4, KLK11, KLK5, KLK7, KRT14, KRT15, KRT16, KRT17, KRT2, KRT3, KRT31, KRT32, KRT6B, KRT6C, KRT76, KRTDAP, LAD1, LGALS7, LORICRIN, LY6G6C, LY96, MAPT, MMP9, MT4, MZB1, NEFL, NPR3, NR4A3, P2RY8, PIM2, PLA2G4D, PNOC, POU2AF1, POU3F1, PRDM1, PTP4A3, PXDN, RDH12, RGS16, RGS2, RHOH, SBSN, SEL1L3, SELE, SELL, SEPTIN2, SERPINB13, SH3GL3, SLAMF7, SLC17A9, SLC39A2, SLC39A8, SLURP1, SMIM5, SPAG4, SPINK5, SPINK9, SPRR1A, SPRR1B, SRGN, STX19, TAS1R3, TENT5B, TENT5C, THEM5, TMEM63C, TNFAIP6, TNFRSF17, TNNT1, TP53AIP1, TPPP3, TRIB1, TRIM29, TXNDC5, UBD, UGT1A6
Column: sj-xlsx-2-jdr-10.1177_00220345241303138.xlsx-P_EBV_vs_P_NEG-Unnamed_0

Genes (10): ANGPTL4, MT4, PADI1, PLAT, PSCA, RPS4Y1, RPS4Y2, SFRP2, STMN2, THBS4
Column: sj-xlsx-2-jdr-10.1177_00220345241303138.xlsx-P_NEG_vs_H_NEG-Unnamed_0

Paper: PMC11909788
